Paper: PMC7147511
Source: Rummagene, which extracts columns of genes from supplementary tables. Genes are given as human symbols even where the study used another organism, and not in the table's order.

Column: nihms-1031413.nxml--Receptors
Caption: receptor muscarinic 2 (CHRM2) can be activated by BAs or their precursors and metabolites (**Table 1**)  Bile acids and their derivatives as agonists for the listed receptorsFXRBile alcohols, 6α-ethyl-CDCA5β-cholanoic acid, 5β-norcholanoic acid, 5α-cholanoic acidTGR5TLCAS1PR2PXR7α-hydroxy-4-cholesten-3-oneVDRCARCHRM2
Genes (6): S1PR2, VDR, NR1H4, NR1I2, CHRM2, GPBAR1
